Paper: PMC4746305
Source: Rummagene, which extracts columns of genes from supplementary tables. Genes are given as human symbols even where the study used another organism, and not in the table's order.

Column: fpls-07-00102.nxml--Unnamed_0
Caption: analysis of cDNA sequences in the salinity- or Cd-tolerant clones were shown in Table **2**  Sequence analysis and function prediction of 18 salinity-tolerant and five Cd-tolerant candidate genes screened from cDNA expression library of seashore paspalumSALINITY-TOLERANT CLONESST1ST2ST3ST4ST5ST6ST7ST8ST9ST10ST11ST12ST13ST14ST15ST16ST17ST18CADMIUM-TOLERANT CLONESCT1CT2CT3CT4CT5
Genes (14): CADM1, CAGE1, CD82, CRYBG1, DENND2B, IL24, KLF6, MMP11, RECK, SDCBP, ST13, ST14, ST18, ST7
